Paper: PMC8580523
Gene lists read by software from the paper's tables and supplementary files (Rummagene). Names were converted to human gene symbols, whatever the organism studied; row order is not kept.

Column: jclintranslres-2021-7-5-687.nxml--Gene_symbol
Caption: and IL-6 (Spearman’s p = 0.509, p < 0.05) in the SC (Figure 4C-E) (**Table S5**)  Spearman’s rank correlation coefficients of differentially expressed genes (fold change) and BCSCs percentageHIF1αARNTEPAS1TAZSIAH1LUMCOL6A3POSTNSPP1HAS2SPARCTNCHGFVEGFA*FGF2PDGFDCXCL12*PPBPIL-6*
Genes (12): COL6A3, CXCL12, FGF2, HGF, HIF1A, IL6, LUM, POSTN, S100A4, SPP1, VEGFA, VIM

Column: jclintranslres-2021-7-5-687.nxml--Gene_symbol_1
Genes (12): ARNT, BMI1, CDH2, HAS2, PDGFD, SIAH1, SMAD2, SMAD4, SPARC, TNC, TWIST1, ZEB1

Column: jclintranslres-2021-7-5-687.nxml--Unnamed_0
Genes (14): ARNT, COL6A3, EPAS1, FGF2, HAS2, HGF, LUM, PDGFD, POSTN, PPBP, SIAH1, SPARC, SPP1, TNC
